Paper: PMC9713060
Source: Rummagene, which extracts columns of genes from supplementary tables. Genes are given as human symbols even where the study used another organism, and not in the table's order.

Column: JHA2-3-1231.nxml--Unnamed_0
Caption: In the entire populations, 15**2**  Mutation frequency by ethnicityMutationAllASXL1NoYesCEBPADNMT3AIDH1IDH2KITNPM1PHF6TET2FLT3‐TKDFLT3‐ITDMLL‐PTDBCORJAK2KRASNF1NRASPDGFRBRUNX1SF3B1SRSF2STAG2TP53WT1KRAS, NRAS, and NF1SF3B1, SRSF2, U2AF1, or ZRSR2
Genes (22): RUNX1, PDGFRB, YES1, KIT, JAK2, NF1, KRAS, NRAS, STAG2, CEBPA, WT1, BCOR, IDH1, SF3B1, TP53, TET2, IDH2, PHF6, DNMT3A, SRSF2, ASXL1, NPM1
